Source: Rummagene, which extracts columns of genes from supplementary tables. Genes are given as human symbols even where the study used another organism, and not in the table's order.

Genes (155): UBA52 PRDX5 RPS24 RPL28 EEF1A1 RPLP2 ATP5MG RPL37 RPS7 S100A13 EEF1D RPS3 CHCHD2 RPS14 ATP5MJ RPS25 PRDX1 PCBD1 RPL38 RPL35 RPS15A RPL27 RPL35A RPS8 RPL10A CLIC1 RPS17 RPL19 NDUFS5 PPA1 COX6C COX4I1 RPL32 NDUFB2 NDUFB11 RPL14 TXN BTF3 H3-3A NDUFC2 RPL6 RPS10 RPL3 PRDX6 RPL9 RPL12 ATP5MF RPL23A C19orf53 YBX1 RPLP1 RPS23 RPS28 RPL15 UQCRB SNRPE HINT1 COX7B PSMA7 RPL13A RPL39 WFDC2 RPL36AL RPS13 RPS18 RPS27A UQCR10 COX7A2 CD63 COXFA4 GSTP1 PTMA CFL1 SF3B6 RPL7A RPS19 TMSB10 RPL13 FIS1 RPL11 TPT1 COX5B RPL18A RPS15 RPLP0 RPL41 SSR4 ACTG1 RPS6 UBL5 GAPDH RPS12 NDUFS8 RPL5 SEM1 RPL21 RPL34 RPS2 EEF1B2 RPL10 RPL30 DAD1 RPL8 NDUFA13 ATP5MC3 NEDD8 PFDN5 CALM1 RPS27 MZT2B DYNLL1 PRDX2 SRP14 RPL27A APRT FAU SUB1 PARK7 TRMT112 JTB MYL12B DBI RPS20 RPL7 RPS9 GUK1 RPS21 SERF2 CYBA COX8A RPSA NDUFB7 ATP5F1C RPL36 MYL6 RPS3A ATP5F1E TMEM258 RPL29 COX7C RPS29 SLC25A5 SLC25A3 TOMM7 ATP5PO ALDOA ATP5PF OST4 RPL24 RPS4X RPL37A RPL22 NACA RPL26 EPCAM
Column: ccr-22-0296_supplementary_table_s3_suppst3.xlsx-Sheet1-Table_S3_Genes_used_for_CytoTRACE_analysis
Caption: Click here for additional data file

Genes (155): ELOB ZCRB1 PEBP1 LSM4 GNG5 ROMO1 UXT NDUFA11 EIF1AX COPS9 ATP6V0E1 LAMTOR5 FKBP2 SKP1 SPINT2 ATP6V1G1 LAMTOR4 CCT3 PFN1 TMEM205 TMA7 SNRPD2 CLTA ATP6V0B COX7A2L COX5A ATOX1 ATP5PB RAN CCNI SELENOH RPS5 SSBP1 PSMB1 S100A11 AURKAIP1 COA4 COPE ERH SNRPD1 NDUFB9 DNPH1 TMBIM6 DSTN ECHS1 MRPL33 SPCS2 CD81 CST3 HSPE1 PGLS GPX4 NPC2 ATP6V1F TUFM RPL23 MDH2 PPP1CA NDUFS6 ELOC COX6A1 PSMB5 TMED10 HSBP1 POMP NDUFB4 WDR83OS TIMM8B EDF1 FTH1 ATRAID UQCR11 UQCRQ YWHAB ATP5F1B CD9 MRPS16 RPS16 ATP5PD SEC61G NDUFAB1 ZNHIT1 SUMO1 RBIS MRPL52 BST2 OAZ1 VAMP8 RPL36A PPP1R14B RPL31 SNRPG HSP90AB1 CLDN3 EIF1 ARPC2 CUTA PHB2 SLIRP GLRX5 ARPC3 TMEM14B SUMO2 LAPTM4B RPL4 TMEM59 IFI27 BUD31 PUF60 MRPL14 MRPL51 EIF3K EEF2 CALM2 LY6E ITM2B SRP9 NDUFB3 NAXE VPS28 BRI3 CALR GADD45GIP1 SEC61B UQCRFS1 DPY30 SRI NDUFB8 SNRPF RPS11 RACK1 RPL18 PPIA NDUFA2 BANF1 DDT LAMTOR1 IFITM3 POLR2L ATP5MC2 TRIR BRK1 TMSB4X MRPL11 NDUFB1 PPIB SERBP1 ANAPC16 NDUFA12 NDUFA1 TPI1 MRPL20 SOD1 ATP5MK COX6B1
Column: ccr-22-0296_supplementary_table_s3_suppst3.xlsx-Sheet1-Unnamed_2
Caption: Click here for additional data file

Genes (155): NOP10 SSB NDUFV2 RTRAF PRELID1 TKT LMAN2 MLF2 CCT7 MAGOH BCAP31 FDPS TPM3 HLA-C PSMA4 ENO1 CLNS1A RPN2 H2AZ1 IDH2 APLP2 NDUFV1 RBX1 LSM3 ARF5 YWHAE NR2F6 CHCHD1 GNAS MRPL21 TMEM219 REXO2 TMEM179B ILF2 ANAPC11 PSME1 NDUFB10 MICOS10 MIF RPS26 MGST3 ACTB SAP18 SRSF9 SLPI TSTD1 SNRPC NPM1 HNRNPA1 GPX1 COMMD6 BLOC1S1 POLR2I PSMB3 TMEM147 ATP5MC1 PSMA5 TOMM20 ATP5IF1 ALKBH7 TMEM14C SRSF3 MAF1 RNF7 TMEM238 UBXN1 EIF2S2 COX14 DRAP1 HSP90AA1 SPCS1 SDHD HMGN1 GPAA1 LSM8 MSRB2 YIF1A PCBP2 SIVA1 GNB2 ATP5ME TBCA HSD17B10 EIF3G PPCS NAA38 PRDX4 NDUFA5 LSM7 CNPY2 POLR2J PSME2 PDCD5 NBDY PSMB6 PSMA3 RAB2A DYNLRB1 LAMTOR2 RFXANK PCBP1 MYL12A RNASET2 TIMM13 PGRMC1 PTMS MRPL13 SCAND1 LGALS3BP KRTCAP2 UFC1 CAMTA1 C1orf122 XRCC5 TXNDC17 TSPO CSNK2B HMGN3 EIF3E ATP5F1D HMGB1 PPM1G NUCKS1 PABPC1 RNF181 UBE2D2 TMEM134 EIF3I HEBP2 EIF2S3 RAB5IF ARPC5 PDCD6 UCP2 CSTB RAC1 RER1 PSMB2 EIF3H SMIM26 HNRNPF PSMB4 BEX3 HNRNPC CIB1 MRPS15 PSMA2 MTCH1 CYC1 SNRPB SET RBM8A SNRPD3 SSU72 SLC25A6
Column: ccr-22-0296_supplementary_table_s3_suppst3.xlsx-Sheet1-Unnamed_4
Caption: Click here for additional data file

Genes (60): TIGIT HLA-DPB1 CCND2 ITGAE RBPJ MX1 TYMP GAPDH TNFRSF18 GZMB KIR2DL4 HLA-DMA FABP5 PHLDA1 CCL3 RGS1 BST2 KRT86 CD63 NCOR2 IFI44L LAG3 IL2RB ID3 ALOX5AP ACP5 CKLF TNFRSF9 TNFSF4 COX5A HLA-DQB1 ISG15 CD27 IFI27 CTLA4 CXCL13 PRF1 ID2 HLA-DRA PTMS NDFIP2 KLRC1 SRGAP3 ENTPD1 PDCD1 GNLY HLA-DPA1 CTSW IFI6 LAIR2 HAVCR2 SIRAL2 CXCR6 AKAP5 HLA-DQA1 CSF1 EPSTI1 HLA-DRB1 FAM3C LY6E
Column: ccr-22-0296_supplementary_table_s5_suppst5.xlsx-Sheet1-Table_S5_Marker_gene_signature_in_CD8_TEX_cells
Caption: Click here for additional data file

Paper: PMC9662915
